Paper: PMC5418098
Gene lists read by software from the paper's tables and supplementary files (Rummagene). Names were converted to human gene symbols, whatever the organism studied; row order is not kept.

Column: v1.xml-Table_2-Gene_name
Genes (61): S100A9 HACD3 SYMPK BANF1 CNN2 MIPEP HMGA1 DDX24 NIFK ZC3H18 CNPY3 L1TD1 LCN2 RCC1 RO60 LAMP1 LPCAT2 ACTN1 GAR1 PGAM5 PDCD11 ERO1A RAVER1 RCN1 TBL2 TGFBI NPM1 DEFA1 OLFM4 LBR BST2 SHMT2 FBL DDX23 NOP2 CCDC34 S100A8 FTSJ3 POLR1G CBX3 KPNA2 SNU13 RBM14 WDR36 RBM8A NOP58 TMEM109 CISD2 TRIM28 PYCR2 M6PR ALDH4A1 SAFB NOC4L FN1 SRSF7 EIF6 EBNA1BP2 ATAD3B ARMC10 NLN
